Paper: PMC8980297
Gene lists read by software from the paper's tables and supplementary files (Rummagene). Names were converted to human gene symbols, whatever the organism studied; row order is not kept.

Column: jir-15-2141.nxml--Target_Genes
Caption: have been repeated at least 3 times. All relevant PCR primers are summarized in **Table 1**  The Primers of Genes for qPCRGAPDHSTAT3IL-6IL-1βTNFαCCR5CXCL10
Genes (5): IL6, CCR5, GAPDH, CXCL10, STAT3
